Paper: PMC6058503
Source: Rummagene, which extracts columns of genes from supplementary tables. Genes are given as human symbols even where the study used another organism, and not in the table's order.

Column: idrd-25-1477858.nxml--Formulation; IDRD_A_1477858_SM6324.docx-0-Formulation
Caption: 0, 1, 2.5, and 5%. Composition of the developed cubosomal formulations is presented in **Table 1**  Experimental runs, independent variables, and measured responses of the 42 full-factorial design for SIL-loaded cubosomesC1C2C3C4C5C6C7C8C9C10C11C12C13C14C15C16
Genes (10): PLAC8, C2, C5, C7, C12orf57, SUPT20H, C4A, C9, C6, C3
